Source: Rummagene, which extracts columns of genes from supplementary tables. Genes are given as human symbols even where the study used another organism, and not in the table's order.

Genes (23): ACAD9, CHMP3, DET1, FGFR3, FRMD8, GAREM2, GRB10, GTF2H3, HOATZ, MBLAC2, MTRFR, PLEKHG2, RNF146, SH3KBP1, SORBS2, ST3GAL4, SYNGR1, TECR, TGFB3, TGIF1, TP53I11, UBE2F, ZHX3
Column: ol-18-05-4677.nxml--Gene_symbol
Caption: CCA OS rates (P<0.05) were identified. Multivariate Cox analysis identified 23 prognosis-related AS events (**Table III**)  Predictive factors identified for cholangiocarcinoma using multivariate logistic regressionST3GAL4TECRTGIF1SYNGR1ZHX3C12orf65CHMP3SH3KBP1MBLAC2TGFB3PLEKHG2ACAD9TP53I11FRMD8UBE2FFGFR3RNF146GRB10SORBS2GTF2H3C11orf88DET1GAREML

Paper: PMC6781777
